Paper: PMC11255299
Source: Rummagene, which extracts columns of genes from supplementary tables. Genes are given as human symbols even where the study used another organism, and not in the table's order.

Column: 41467_2024_50428_MOESM1_ESM.pdf-5-Gene_Symbol
Genes (13): ADAR DDX21 DDX5 DHX30 DHX9 H2AX HNRNPA2B1 PARP1 PRPF19 RBMX SF3B1 SFPQ TOP2A

Column: 41467_2024_50428_MOESM2_ESM.pdf-25-Unnamed_3
Genes (6): DDX21 PARP1 PIAS3 PIAS4 PRPF19 SF3B1

Column: 41467_2024_50428_MOESM2_ESM.pdf-26-Pol_ll
Genes (5): DDX21 PARP1 PIAS3 PRPF19 SF3B1
